Paper: PMC12886529
Gene lists read by software from the paper's tables and supplementary files (Rummagene). Names were converted to human gene symbols, whatever the organism studied; row order is not kept.

Column: mmc1.pdf-1-Gene
Genes (8): MYH14, HSPA9, MYH10, EEF2, MYH9, ACTB, ACTG1, SPTBN1
